Paper: PMC9301273
Gene lists read by software from the paper's tables and supplementary files (Rummagene). Names were converted to human gene symbols, whatever the organism studied; row order is not kept.

Column: Table_8.XLSX-Table_S8-Supplementary_Table_8_The_correlation_coefficient_of_differentially_expressed_genes_and_significant_differential_microbes_between_the_CSC_and_CON_piglets
Caption: Figure 4. The correlation coefficient obtained by Spearman is shown in Supplementary Tables 7, **8**  Click here for additional data file
Genes (33): ACTG2 ADRA1D ANPEP ASS1 AVP CA2 CA4 CCL17 CCL2 CCL26 CD19 CD22 CYP1A1 CYP26B1 EGR1 FCER2 GDF5 GSTA2 HMGCL HMGCS2 ICMT KCNMA1 KCNMB1 MS4A1 NOS2 OSM PLA2G2D RDH5 SCTR TGFBR1 TNFRSF13C TNFRSF8 TNFSF11

Column: Table_7.XLSX-Table_S7-Supplementary_Table_7_The_correlation_coefficient_of_differentially_expressed_genes_and_significant_differential_microbes_between_the_ISC_and_CON_piglets
Caption: are shown in Figure 4. The correlation coefficient obtained by Spearman is shown in **Supplementary Tables 7**  Click here for additional data file
Genes (35): ADORA1 APOA4 APOC3 AREG CBLIF CCL3L1 CHRNB4 COL11A2 CUBN FGF1 FRMD1 FZD8 GABRB2 GDF15 GZMB HSD17B6 IFNG IL33R IL7R KCNMA1 MMP3 MT1A MT2A NMU OSM P2RY2 PLCB1 PPP1CB PYY RDH5 SCN4B SLC15A1 SLC6A19 TGFBR1 TRH

Column: fmicb-13-819011.nxml--Unnamed_0
Caption: expression of target DEGs. The specific base pairs of each gene are shown in **Table 2**  Gene sequences used for real-time fluorescence quantitative PCR analysisCCL17CCL26OSMCCL2AVPPYYRDH5β-actin
Genes (7): AVP CCL17 CCL2 CCL26 OSM PYY RDH5

Column: Table_3.XLSX-Table_S3-Unnamed_2
Caption: cDNA libraries contained an average of 46,648,961 raw data reads, and the average of 45,475,**3**  Click here for additional data file
Genes (193): ABCC8 ACTA1 ACTC1 ACTG2 ADAMTS3 ADRA1D ALG11 ALPK2 ALPL ANKRD2 ANPEP AP1M1 APOBEC1 ARPP21 ASGR2 ASS1 ATP6V0A4 AVP BACH2 BEND6 BEST1 BLK BTNL2 CA2 CA4 CALB2 CARTPT CATIP CBX6 CCDC136 CCDC146 CCDC158 CCDC62 CCL17 CCL2 CCL26 CD19 CD22 CD274 CD79B CER1 CFAP119 CHRNB4 CHST8 CISH CKM CLEC17A CNN1 CNR2 CNTNAP4 COLEC11 CRABP1 CRTAC1 CSPG5 CXCR5 CYP1A1 CYP26B1 CYP4B1 DDIT4 DES DGCR2 DOK7 DTX4 DUOXA1 ECRG4 EFCAB14 EGR1 EHD3 ELL3 ERMP1 F11 FAM117B FBXL17 FCER2 FCRLA FOXD3 FZD8 GABRB2 GCFC2 GCSAM GDF5 GLI1 GPLD1 GPR39 GRHL2 GSTA2 GUCA1A HBEGF HCN3 HIPK3 HMGCL HMGCS2 HOXB13 HYAL3 ICMT IFT81 IRAG2 ITIH1 KCNG1 KCNMA1 KCNMB1 KHDRBS3 KIF5C LDHB LYPD6 LYZ MAF1 MAPT MATN4 MBP MCCD1 MNDA MS4A1 MSMO1 MT-ND6 MT1A MTUS2 MYBL1 MYCBPAP MYH3 MYRF NEBL NEURL3 NOS2 NRSN2 OAZ3 OSM OSR2 OSTN OVGP1 PAX5 PDE4D PENK PGLYRP2 PHF19 PI15 PLA2G2D PLAC8 PLAUR PLPPR5 PMF1 PODNL1 POPDC1 PPP1CB PRIMPOL PSD PTCHD1 PTGDR2 PYGM RALB RBP2 RDH5 RETNLB RFLNA RPRD2 RPRM SCD5 SCTR SERPINB6 SERPINI1 SH3TC2 SIGLEC1 SLC12A6 SLC13A2 SLC22A15 SLC5A9 SLC6A7 SLITRK5 SMARCAD1 SPINK1 SPTBN4 STK32B TGFBR1 THBS4 TIMD4 TMEM106A TMEM139 TMEM63C TMOD1 TNFRSF13C TNFRSF8 TNFSF11 TPD52L1 TRIM7 TRPV3 TSLIG1 TTLL6 UPK1B VSTM2L WFIKKN1 ZNF513 ZNF541 ZNF70

Column: Table_2.XLSX-Table_S2-Unnamed_2
Caption: The specific DEGs of ISC vs. CON and CSC vs. CON are shown in **Supplementary Tables 2**  Click here for additional data file
Genes (159): ABCG2 ACKR5 ADGRG7 ADIPOQ ADORA1 AGMAT AICDA ANKRD61 ANO5 APAF1 APOA4 APOC3 AREG ARFGEF3 B3GALT2 BAG3 BARX2 CA4 CARD14 CASQ1 CBLIF CCL17 CCL3L1 CCN5 CD302 CDH3 CDKN2D CFAP100 CHAC1 CHRDL2 CHRNB4 CNNM2 COL11A2 CSPG5 CUBN CYP4F22 DAPL1 DENND11 DIO2 DNAJB1 DND1 DOK7 DPP8 E4F1 EOMES EPSTI1 FABP6 FAM111A FGF1 FRMD1 FRMD5 FZD8 GABRB2 GDF15 GLDC GPR162 GRHL2 GUCA1A GUCA2A GYS2 GZMB HCN3 HMGCL HOXB13 HPGD HSD17B6 HYAL3 ICMT IFNG IFT81 IL33R IL7R ITIH2 IZUMO4 KCNMA1 KRT23 LBP LHFPL2 LYPD2 MAB21L3 MAPT MARCO MBP MCCD1 METTL21C MMP3 MSMO1 MT-ND6 MT1A MT2A MYBPH MYH3 NCR1 NEURL3 NMU NPTX2 NTF4 OAZ3 OMD OSM P2RY2 PDK4 PHF19 PHLDA2 PI16 PLAUR PLCB1 PMF1 PON1 PPP1CB PPP1R1A PREPL PSD2 PTAR1 PTCHD1 PTPRR PYY RASA2 RDH5 RETN RFLNA RHEX RP2 RSAD2 S100A2 SALL2 SCN4B SCNN1B SEPTIN7 SERINC1 SERPINA1 SERPINA11 SIGLEC15 SLC12A5 SLC14A1 SLC15A1 SLC38A4 SLC6A19 SLC7A10 SLITRK5 SLPI SPATA6 SPHKAP SPOCK1 SPRY1 SPRY4 TBC1D5 TBL1XR1 TGFBR1 TMED8 TMEM139 TMEM50B TMEM82 TMOD1 TRH TRIB3 TTC29 UPK1B ZNF454
